Paper: PMC10036554 (part 6 of 7)
Source: Rummagene, which extracts columns of genes from supplementary tables. Genes are given as human symbols even where the study used another organism, and not in the table's order.

Column: 41467_2023_37353_MOESM10_ESM.xlsx-Sheet1-Unnamed_127
Caption: used for each cell class at each classification layer are provided in Supplementary Data **7**  Supplementary Dataset 7
Genes (92): ACTA2, NRG1, STK39, MBP, ZEB2, POP4, TGM2, N4BP2L1, MRPL51, ZBTB38, SNCG, P4HA1, TFPT, BEX3, NAV1, LMO7, TPPP3, FLNB, GSR, ZFC3H1, LSM5, GAB2, SLIRP, UQCC2, TMEM106C, CRLS1, MRPS16, CNPY2, MPC2, ADAP2, GLIPR1, TESC, HAS3, SYNE1, SPINT1, TMEM11, BRI3BP, COX11, PRXL2B, FOXM1, CDIP1, LRRFIP2, PPARG, MDN1, MYL6B, TOR1AIP2, RASSF7, TFPI2, CXCL1, ADD3, CCNK, PLAU, MTHFS, WASF2, SRGAP1, ZBP1, IRF8, SPHK1, MMRN2, MSRB3, LCN2, FXYD2, ZNF770, NUAK1, BCL2L1, FBLN5, JUP, TMEM154, EGLN3, SMYD2, TMED3, CDKN2A, ARL6IP6, DDX21, AIF1L, PSMB8, LRP1, CMTM6, OGFRL1, SNRPN, ADAP1, TOB1, GRAMD1B, DPYSL2, PDE4C, CERS6, ORAI1, TPD52L1, MEF2C, FSTL1, PLEKHB1, GPR183

Column: 41467_2023_37353_MOESM10_ESM.xlsx-Sheet1-Unnamed_128
Caption: used for each cell class at each classification layer are provided in Supplementary Data **7**  Supplementary Dataset 7
Genes (85): TNNT1, QSOX1, CDCP1, SCO1, COL6A1, NEXN, MRPS11, CCDC71L, FGFR1OP2, DLG2, MSI2, GLRX5, PTPMT1, ALDH2, MRPL43, RCAN1, GLIPR2, IGF2BP2, CST7, LIPA, CHCHD7, CDK4, CCL2, KCNMA1, EBPL, KCTD9, MLF2, SNAP23, TMPRSS4, ADIRF, USP15, DAAM1, ADD3, CYTH4, CXADR, PAWR, PXDN, NDRG1, SEC61A1, SORT1, MED21, TNFSF13B, SNCG, COXFA4L3, RPUSD1, PSMB7, FADS2, CAMKK2, EXTL2, HTRA1, RMND5B, CD163L1, TMEM14C, SHMT2, GDF15, MOSPD1, INPP1, TPP1, MCTP1, NUP88, LAIR1, ARL5B, QDPR, SLAIN2, PLTP, JSRP1, HERC1, RHOF, TUBA1C, UTRN, IVD, ARRB2, INTS10, A1BG, GPR183, DLGAP5, PDHB, EIF2AK4, TPX2, TMPO, CNPY2, CXXC5, THBS1, RRP36, LTA4H

Column: 41467_2023_37353_MOESM10_ESM.xlsx-Sheet1-Unnamed_129
Caption: used for each cell class at each classification layer are provided in Supplementary Data **7**  Supplementary Dataset 7
Genes (88): APP, SLC38A1, CENPA, ALDH2, MMP2, BNIP3L, KRT8, SKA3, MAPK7, MNAT1, DRAM1, GLIPR1, TXNIP, PDZD8, HTATIP2, KLF5, RASEF, PRDM1, SACK1A, PDLIM1, CD74, AAGAB, POLR3K, RUBCN, CDYL, COL4A2, MGAT1, TM9SF2, ADIRF, FXYD3, TP53, BRI3BP, APMAP, CDK4, BAG2, B3GALT6, CRIP2, ADAM12, MALL, TACC1, PAK1, PLAU, PTMS, LILRB4, HNF1B, DDAH2, MSRB2, GSTO1, PRDX6, CCL18, PDLIM4, EPB41L2, MAP1A, SLC39A6, LCN2, IQGAP2, CFAP251, CD55, C12orf75, MYCBP2, PRKCI, IGFBP4, HMGA2, ANXA4, CAMSAP2, CKAP4, MRPL51, SAMD8, APEX1, MMP9, PTPN6, LTAP1, CCT7, CLEC10A, TRPS1, IRAK3, MRPL10, HOOK1, FBXO7, CRYAB, TSPAN1, TMEM97, AHCY, CSRP1, METTL4, CDK6, KLHL23, GNG7

Column: 41467_2023_37353_MOESM10_ESM.xlsx-Sheet1-Unnamed_130
Caption: used for each cell class at each classification layer are provided in Supplementary Data **7**  Supplementary Dataset 7
Genes (85): MLF2, KIF2A, RHOV, SNCA, RILPL2, SCAMP5, SLC2A3, LMF2, FAM114A1, TUBA1A, NFATC2, ENTPD1, CDCA7L, SNAPC1, TIMCC, SRGN, ECI1, ICAM3, PSAT1, CKAP5, RNASE6, OSCAR, TFPI2, TGM2, PAWR, TPM1, PHB2, LGMN, PALLD, BRI3BP, NAV2, TMEM40, KAZN, IRS1, NAV1, TRMT61A, SOX10, PTMS, NRN1, ZEB2, ARGLU1, SIGMAR1, ANTXR2, UGDH, SPECC1, MLXIP, TSPAN15, NEDD4L, UQCC4, SCMH1, KNOP1, CCL3, GJB3, ACP5, DUSP6, C1S, DSP, BSPRY, MED13L, GLIPR1, CSTF3, NCAM1, MSI2, TFDP1, FAM110A, GAS6, TEX30, CENPU, SNRNP25, ZNF677, CITED2, NF2, ERBB3, BAG3, ZCRB1, FAM89B, C6orf132, CD9, NOC3L, KRT18, CHMP2B, TFDP2, GPC1, HIPK2, LGALS4

Column: 41467_2023_37353_MOESM10_ESM.xlsx-Sheet1-Unnamed_131
Caption: used for each cell class at each classification layer are provided in Supplementary Data **7**  Supplementary Dataset 7
Genes (86): PARP10, TUBB, BOD1L1, PSD3, DNAJB1, EFNA5, TXNRD1, LGALS9, KCTD12, PDLIM4, LIN7B, SERPINE1, CCDC57, LTA4H, CIB2, TESC, NNMT, TMEM9, MYL6B, BAIAP2L2, SVIL, CXXC5, TPM1, PSMB5, GLRX, PRMT2IP, PFDN4, CCL4, ZNF791, CHKA, PTMS, TNK2, ACAP3, DLGAP4, ETHE1, CLEC2D, CDKN3, MIB2, FAM120AOS, RNASE6, PI4KB, SCO2, VWF, ZNF770, HOOK3, TSTD1, NAPA, C1R, DMAC2L, NEDD4L, TMEM106C, NPDC1, TAX1BP3, C1S, SMAGP, NME4, SH2D4A, PPP1R14C, WFDC2, GZMM, MIGA1, TCL1A, FNDC3B, DUSP1, REXO4, BLVRA, BNIP3L, TMEM205, HELLS, PNN, HTATIP2, ARHGAP29, CADM1, INTS13, SYK, PGM1, GRSF1, PXMP2, BROX, AKAP19, SLC50A1, NEDD9, TRMT6, RANBP1, NDRG2, LDAF1

Column: 41467_2023_37353_MOESM10_ESM.xlsx-Sheet1-Unnamed_132
Caption: used for each cell class at each classification layer are provided in Supplementary Data **7**  Supplementary Dataset 7
Genes (83): IGF2BP2, UCHL3, IGFL2, CITED2, CCL4L2, ALDH2, SERPINE2, IDH3A, TUBA4A, FNIP2, PTPRJ, TUBA1C, STUB1, DCP2, ARHGAP11A, C1orf122, MRPL52, ITM2C, IL10RB, DSC2, MORN2, ZC3H12D, TRIM16, RBM47, CDC34, TIPIN, OXLD1, GRN, FAH, SYNGR1, P4HA2, CHML, CD163, KRCC1, PPFIA3, EREG, SERPINE1, VPS13A, TNFSF13B, HELLS, PRPF4, JADE1, TJP1, CYP46A1, ATP6AP2, CAMKK2, DHFR, ABHD17A, GPX7, BAMBI, BDNF, SERTAD1, CD9, BMP4, ZNF503, CFL2, SIK3, AMD1, SLC2A3, PGD, CPSF2, FLOT1, OXA1L, CREBZF, PRDX2, COPB1, TMED3, PPARG, SLC4A2, DMAC1, C1R, PEG10, MZT1, CNPY2, GZMB, CD69, ABCC4, KDELR3, THYN1, KCNS3, PDLIM5, MAGEA3, MIS18BP1

Column: 41467_2023_37353_MOESM10_ESM.xlsx-Sheet1-Unnamed_133
Caption: used for each cell class at each classification layer are provided in Supplementary Data **7**  Supplementary Dataset 7
Genes (83): ARCN1, YPEL2, MYCBP2, TECR, C3AR1, ADA, NEXN, CTTN, BMP1, FADS3, SIPA1L1, KRT81, CEP76, CALB2, CLNS1A, CERS4, SERPINE1, TIMM22, SDC4, IGFLR1, DSP, CDK4, FGFR1, CDKN3, A2M, CHORDC1, IDH2, ATF7IP, TPM1, IGFBP6, TIMP3, MYH14, ANKRD13A, AXL, CORO1C, MATK, STK39, GRN, EPS8L2, CEBPG, SLC7A7, DSCAML1, ASPSCR1, USB1, METRN, MED21, ABCG1, LAMB3, KCNMA1, SHISA4, EGLN3, NIN, ELOF1, GOLGB1, FMNL1, PRR7, UCHL1, SETD2, FUBP1, EXOSC3, RILPL2, TUSC3, MAPKAPK3, CD300C, XRRA1, CTNND1, CAPRIN2, EMC9, ARID3A, FARP1, PSMB5, POLR3H, PLD4, KCTD5, RTN1, MRS2, TNFRSF1A, PDZD8, PRPSAP2, MLF1, EMP1, PSMB8, TFDP1

Column: 41467_2023_37353_MOESM10_ESM.xlsx-Sheet1-Unnamed_134
Caption: used for each cell class at each classification layer are provided in Supplementary Data **7**  Supplementary Dataset 7
Genes (81): SERPING1, TOX2, EPHX1, LGALS3, ETS1, PIGW, KRT8, HDAC2, GAMT, MTX1, PTMS, SYNGR2, TOMM34, KLK6, TJP2, SNX7, DGKZ, FEZ1, MYO1F, DAAM1, GNPNAT1, CRIP2, SCNN1A, SLC16A3, CD68, KCTD12, SCML1, SURF2, PLD4, SH2D4A, NUMB, MSRB3, ITPR2, DPYSL3, ZG16B, BCL2L1, HOXA10, UGDH, FRMD6, GGA2, ZNF217, BLCAP, DSP, CDK13, LUC7L, TSR3, MYL6B, GOLM1, NR2F2, STK39, TBL1X, CARS2, PSTPIP1, FARP1, MYL5, HELLS, HSH2D, APOE, MRPL52, NHSL3, SNRNP25, MGP, CAVIN3, HERPUD1, NNMT, EMB, CLEC2B, ADGRF5, ARHGDIB, NR2F1, CDKN3, TSPAN17, CENPM, RHOB, A2M, PYCARD, SDC1, GPX2, TP53, MTREX, TMEM147

Column: 41467_2023_37353_MOESM10_ESM.xlsx-Sheet1-Unnamed_135
Caption: used for each cell class at each classification layer are provided in Supplementary Data **7**  Supplementary Dataset 7
Genes (82): IGFBP6, SNRNP25, EDN1, TIMM13, SPTLC2, CAMK1, MRPS34, COX16, OLR1, CCDC88A, PNN, TMED10, SMARCC2, ITGA5, GPAA1, ANKRD39, VAMP8, EIF2AK4, A2M, DAAM1, CDCA4, TNFSF13B, PSMB5, MAK16, CXADR, PARVB, AKR1C3, CDK4, SETD2, RAB31, TIMM8A, TRAF1, DAG1, CRIP2, TFPI2, TM7SF3, MGLL, RMND5B, DGAT1, PRKCB, EPCAM, CD2, ZMYM2, IFI27L1, RESF1, CIBAR1, KIRREL3, INSIG1, DPYSL2, KLHL23, TMEM147, ZFHX4, ZDHHC24, POLR1G, COL8A1, DTWD1, HMOX1, KLK10, S1PR5, EFNA5, APOC1, SNRPN, ARHGAP27, GPR155, UGDH, ZFTRAF1, TUBA4A, ANXA3, SEZ6L2, ALCAM, MGP, RAB25, MIS18BP1, NME4, HIF1A, APOLD1, CCNG1, SSPN, NT5C3B, UCHL1, ABHD17A, UTP14A

Column: 41467_2023_37353_MOESM10_ESM.xlsx-Sheet1-Unnamed_136
Caption: used for each cell class at each classification layer are provided in Supplementary Data **7**  Supplementary Dataset 7
Genes (81): HOXA3, NAMPT, SDC1, SAC3D1, SLC24A4, DUSP6, PI4KB, YBX3, MAP1A, SEPTIN9, CAMSAP2, CHD9, SSBP4, SSPN, NSD1, CTNNA1, GAS6, TUBA1C, IFNGR2, CDC42EP5, MALT1, SCAF11, WDR77, C12orf75, GCHFR, ATP1B1, SS18, MLPH, PGP, TGFB1, PDLIM4, IL4I1, PVR, STUB1, ANKRD13A, CDKN2D, RASSF8, PGM3, ZWINT, CACNA2D3, AP1M1, PFKP, COL4A1, CFAP251, AXL, NUMB, TIPIN, MAFB, NT5C3B, CEBPA, TPD52, LGMN, PSMB9, AAGAB, ITM2C, CTSH, CEACAM6, ST3GAL1, TRMT13, NAA38, GPC1, MIS18BP1, CDKN3, SLC7A7, ARPC1A, CD79A, MYL6B, NTM, SLIRP, CHMP1B, WSB1, SLC7A5, ODC1, ZNF146, PPME1, NR2F6, PPFIBP1, MCM4, EDN1, KRCC1, EMP1

Column: 41467_2023_37353_MOESM10_ESM.xlsx-Sheet1-Unnamed_137
Caption: used for each cell class at each classification layer are provided in Supplementary Data **7**  Supplementary Dataset 7
Genes (81): KLF3, HSH2D, RRAS, FPR3, ATOSA, NFKBIZ, BMAL2, CD14, CCNB1, UTRN, RCAN1, TUBA1A, TNFRSF12A, GPX2, PBRM1, SEMA3C, CTSA, FAM174A, CAPG, DLC1, RRP1B, FUCA2, H2AC20, PLS1, SERPINB6, PLD4, PYGL, PPP1R2, BABAM2, RHOV, METRN, FES, TMC4, TUSC1, FUBP1, CCND2, GLRX5, PJA2, FLOT2, ASPH, WNT7B, DIP2C, BIK, ABCC3, MRPL55, TATDN1, ARHGDIB, RIN3, EFEMP2, FSTL3, PLS3, PRC1, STXBP6, OGFRL1, SLC2A1, FKBP10, POLR2J3, APOLD1, LSM4, GNAQ, NAA30, ANKRD13A, ZDHHC4, CDK4, SMPD3, FBXO27, CPM, LGALS3, CKAP4, GDE1, TACC1, NPC2, GADD45B, UXS1, ESRRA, NIN, FOSB, DGAT1, MARK3, HAUS2, HCK

Column: 41467_2023_37353_MOESM10_ESM.xlsx-Sheet1-Unnamed_138
Caption: used for each cell class at each classification layer are provided in Supplementary Data **7**  Supplementary Dataset 7
Genes (85): SERPINE2, GNA15, FOSB, OXCT1, BLCAP, KAZN, TGFB1, TIMP2, BABAM1, HIF1A, CAMK2N1, LIMA1, DICER1, SAMHD1, DAZAP2, MORN4, TIMM8B, CIITA, PAWR, SERPINA1, MYLK, BET1, CARHSP1, BCL2L1, DAG1, SIVA1, PLTP, RPA2, NAA38, MRPS34, NOC3L, IFI27, IRF8, ABHD14B, SLC48A1, SDC4, PIP4K2A, ZNF185, SLC30A9, INTS3, NUSAP1, BIK, RCN3, TSPYL2, EIF2AK4, SRGAP2B, MSRB3, CINP, MRPL52, VTI1B, SCAMP5, CXADR, TPM1, FAM107B, ZNF331, SPATC1L, KAT6B, CAT, DUSP10, PYGL, H1-4, ICA1, KDELR1, ALOX5AP, TIPIN, GOLIM4, HMGA2, CBR3, BRIX1, ACVRL1, LHX1, CTNNBIP1, NR4A1, LY6K, CRIP2, LETM2, EMP1, TMA16, DMKN, TMEM45A, DDRGK1, IFI6, TSR3, PKIG, NET1

Column: 41467_2023_37353_MOESM10_ESM.xlsx-Sheet1-Unnamed_139
Caption: used for each cell class at each classification layer are provided in Supplementary Data **7**  Supplementary Dataset 7
Genes (82): ELL2, HOXA7, MECOM, PRR13, CRABP2, COX16, SULF2, STRN3, CIB2, BACE2, CHLSN, HOXB2, NUMB, AKR1C3, LGALS3BP, MMP19, NFIX, TLK1, MAGEH1, SH3BP5L, THSD7A, TASOR2, EMP2, DOCK5, RUNX1, ASRGL1, PSMB5, CAMK2N1, PDE4DIP, RIOK3, NET1, PLAC9, MAP1A, TSR1, MSRB1, NHERF2, KCTD12, CCDC80, DPYSL2, MGP, NKG7, YY1, C19orf12, STARD3, MPHOSPH6, CPPED1, KLHDC2, FAS, TXNIP, SLC25A16, NRAS, ATOSA, GLIPR1, PRNP, BRCC3, ETS2, TSPAN1, PGP, TPM1, WARS1, COXFA4L3, TOMM40, NUP88, ARHGAP21, ICAM1, SNRNP25, NUDT22, SDF2L1, PHLDA1, UBL7, CEBPB, TFPT, CERS2, PITPNA, FBLIM1, TOM1L2, COMMD8, NR4A1, SLC7A5, LPAR1, MRPL23, PXN

Column: 41467_2023_37353_MOESM10_ESM.xlsx-Sheet1-Unnamed_140
Caption: used for each cell class at each classification layer are provided in Supplementary Data **7**  Supplementary Dataset 7
Genes (82): PALLD, DCTPP1, ITGA5, TNFRSF12A, APOC1, ISG15, RAB20, HDAC1, SPTLC2, LAIR1, IDH3A, LRP1, SMUG1, PLEK2, HSBP1L1, CBR3, CBFA2T3, TPST2, BSPRY, DHFR, PRR11, RORA, DR1, OSBPL3, RND3, HCFC1R1, PPFIBP1, MBOAT7, PGP, SERPINA1, PCGF5, KLF13, TNFAIP2, BCL10, CTSZ, TUBB2A, SLCO4A1, MXD4, SEPTIN5, SNRNP25, P2RY13, PLAU, EXOSC7, FBXO32, HOXB2, PODXL, NRP2, PFKL, SNAP23, IGLL5, CCDC106, BIRC3, S100B, CDKN3, SPHK1, FAM13C, SNAPC5, IVD, NRG1, STRBP, EGFR, MYOF, MBNL2, TMEM50B, STUB1, TRAF4, IGFBP6, SCAMP5, NAP1L1, NCEH1, SLIRP, POLDIP2, AKAP1, IGSF6, TXNRD1, IQGAP2, TUBB6, FAM43A, UCP2, POLR2J, UBE2T, FOXP1

Column: 41467_2023_37353_MOESM10_ESM.xlsx-Sheet1-Unnamed_141
Caption: used for each cell class at each classification layer are provided in Supplementary Data **7**  Supplementary Dataset 7
Genes (84): THBS1, RNASET2, WARS1, ARHGEF2, FLYWCH2, FBXO25, ZDHHC12, ARL6IP1, ELL2, IL2RB, ZNF106, CAPRIN2, HOXA10, FKBP10, PTPRB, BCL7C, SNRNP25, TNFRSF12A, NME4, DERL3, FAH, HCFC1R1, DNAJC4, TSPAN14, HLA-DRB5, NRP1, METRN, RPP25, GIMAP6, DIDO1, ATP2B1, ITGAX, PRC1, CAMK1D, HILPDA, SEC24C, SCML1, ZNF791, NSUN2, CDCA7, PLAU, CCDC43, GLRX5, CAMK2N1, CFD, LRP1, CEP76, CASC3, BCL2L12, CIB2, STEAP1, CMTM3, PLCB2, ZDHHC4, FBLN5, MED31, ZNF24, TXNL4A, KDELR3, SERPINF1, LUM, NQO2, CNN2, SLC24A4, OPN3, COX16, PHF6, DPP8, CDYL, PLIN2, INPP1, DUSP9, ACVRL1, CCDC80, C12orf75, TMX1, COMMD1, LAMP1, TIMM13, LILRB4, ANK3, KCTD5, OGFRL1, CTSF

Column: 41467_2023_37353_MOESM10_ESM.xlsx-Sheet1-Unnamed_142
Caption: used for each cell class at each classification layer are provided in Supplementary Data **7**  Supplementary Dataset 7
Genes (82): CKAP4, NT5E, CTNNA3, SUN2, MXD1, DCN, RERG, CD68, RIN3, NSRP1, RAMP1, PTGR1, HTATIP2, QPRT, ZNF385A, ITGA5, LUM, SLC39A9, TGIF1, HVCN1, TLE4, TPST2, PCDH7, SNX10, PARD3, DEAF1, SLC27A5, VKORC1, PHLDA3, TUBB2B, RNASE6, STUB1, BOLA1, PNPT1, DCTPP1, CCDC86, MAGEA6, YLPM1, SCFD1, MRPS34, SNAP23, PI4KB, EFNB2, MAP2K6, EHF, TATDN1, SPINT2, SNAPC2, RGMB, ABHD12, DBNDD1, VPS35, AKAP17A, ITM2C, GADD45B, RASSF7, KCTD5, GBP4, SOCS2, IDH3A, KLHL18, ANXA3, RP9, ARL4A, SLIRP, COA8, PSMG3, BAG5, ZNF106, NMB, TNFRSF12A, GLIPR1, HINT2, UGDH, SCMH1, TP53I11, AXL, PDRG1, PHACTR4, TNFAIP2, DMXL2, BST2

Column: 41467_2023_37353_MOESM10_ESM.xlsx-Sheet1-Unnamed_143
Caption: used for each cell class at each classification layer are provided in Supplementary Data **7**  Supplementary Dataset 7
Genes (80): PSENEN, PRC1, TUBB2B, LLGL2, ZNF106, METRN, DICER1, JAG1, NUDT8, N4BP2L2, TIMP3, SEPTIN5, NTAN1, ELK3, PTPRB, APOBEC3G, ETFB, SAC3D1, DNMBP, MGMT, PLK2, ICAM1, TSPAN13, DNAAF2, SMCO4, GLRX, CTSH, BAIAP2L1, ARHGAP11A, DNM2, ABCC3, STEAP1, SCO2, CEP76, RNASE1, TYSND1, DCN, INTS14, ARHGAP12, GCSH, BCL7A, GPX8, PWWP2A, MSANTD3, TOR1AIP2, SLC4A2, SCG5, TMEM11, RAB27A, MLEC, TSPAN5, CENATAC, METTL4, CSF2RB, NEK8, CTSL, ATL3, TGS1, USP54, CKLF, XBP1, PPAT, SNRNP25, JUP, ABCA8, FNIP2, DUSP3, BCL7C, TES, TMEM154, IGF1, P4HA1, SMIM14, TJP1, PGP, SMIM22, FOXM1, H1-4, KCNK6, KDELR1

Column: 41467_2023_37353_MOESM10_ESM.xlsx-Sheet1-Unnamed_144
Caption: used for each cell class at each classification layer are provided in Supplementary Data **7**  Supplementary Dataset 7
Genes (81): IL1RN, CD164, MORN4, GRID1, ZNF791, ITPR1, FBL, VEGFA, GLIS3, TPM1, TSR3, CDCP1, SMOX, KRT13, GLT8D2, H1-4, MAP9, AIF1L, FYRD1, SKP2, NMU, WARS1, SRP54, SOCS2, CETN2, FLT1, SLC7A7, AVEN, AQP1, VPS26B, EIF5A2, ALCAM, DMXL2, TACSTD2, SLC27A5, NOPCHAP1, CHD9, MGAT4B, BST2, VKORC1, MUS81, TRAF4, RAB34, UBE2S, FOXP1, STK24, ECI1, IRF8, MEI1, IL32, IGF1, TNFRSF12A, PPM1J, MTHFD1L, ITGA6, VASP, PKP3, VPS13C, MRPS16, EPHX2, BCL2A1, TSTD1, TTC38, MRPL52, SPP1, KDM1A, ACP5, MALL, LAMB1, SNAPC1, ELF1, ASPM, KRT15, NQO1, BTG2, EMP2, DEPDC1, ADO, KCTD5, IL10RB, CTSH

Column: 41467_2023_37353_MOESM10_ESM.xlsx-Sheet1-Unnamed_145
Caption: used for each cell class at each classification layer are provided in Supplementary Data **7**  Supplementary Dataset 7
Genes (80): EGR1, MRPS6, NUDT14, GSPT1, EVA1B, LARP6, SMIM22, PLEKHO1, TMED3, FXYD3, CCN2, LDB3, MARCHF3, NAA10, STRBP, TUSC3, DIP2A, CPPED1, LGALS3BP, CCDC91, AP1S2, HEBP2, SEC16A, GPANK1, LPCAT1, COPRS, TMEM51, CCDC106, LCP1, PGP, PLD3, YWHAE, RAMP3, CRELD2, BTG3, KLF13, NDST1, ISOC2, PSMB5, ADGRG5, CXCL16, TFPT, THY1, ABCG1, ABHD15, NFIX, UBR4, LYSET, MICAL2, NAE1, USP3, NETO2, CENPN, PITPNA, ESCO2, EXTL2, PHLDA2, BCL2L1, GGA2, FCGRT, FUT8, SNCA, LGMN, SLPI, ANXA4, ELK3, GLT8D2, GALNT10, TMEM119, YTHDF1, TM7SF2, REXO2, FRY, MTHFS, MMP14, TGFBR2, IL6ST, NMRAL1, SCD, HOXB2

Column: 41467_2023_37353_MOESM10_ESM.xlsx-Sheet1-Unnamed_146
Caption: used for each cell class at each classification layer are provided in Supplementary Data **7**  Supplementary Dataset 7
Genes (77): SHMT2, CCNC, PODXL2, IGSF6, UPP1, GCSH, SPNS3, RANBP1, SCD, SMPD3, CSK, CD33, TAF11, SNX27, TMEM119, ITGA4, UTRN, MRS2, GRN, GPR180, FUT8, SLC25A39, THOP1, FBXO17, PRMT2, FGFR2, LAMA3, RABGAP1L, ARL4C, PLCB2, GLIPR1, DCTPP1, FLNC, NETO2, SPOCK1, FAM111A, POSTN, PCID2, ZFHX4, ATAD3A, SNX7, TNFRSF12A, MED21, TSPAN13, APOBR, SDC2, SNRNP25, COMMD6, SLPI, LGALS3, RIOK3, MYBBP1A, CDKN3, CXCL16, BACE2, CITED2, MSRB1, CHORDC1, STC2, PLAUR, TYMP, CHD9, MRPL17, CXXC5, IFI27, MCAM, NUAK1, COL6A1, MT1E, IFT57, LOXL1, CAMK2G, LPAR6, KHDRBS3, PIGH, CTSH, RFLNB

Column: 41467_2023_37353_MOESM10_ESM.xlsx-Sheet1-Unnamed_147
Caption: used for each cell class at each classification layer are provided in Supplementary Data **7**  Supplementary Dataset 7
Genes (79): NME4, DPYSL2, POSTN, FGFR2, TNFRSF12A, ABHD8, CMIP, CENPM, MT1E, ERGIC1, SSPN, LDAF1, PTDSS1, MPST, MYCBP2, RCE1, DCTPP1, RAD1, PPME1, MAP2K3, SEPHS2, ANKRD28, GMPR2, CD163, TPD52L1, ACLY, EMC6, NABP1, ZNF106, SNF8, ITPRID2, ITGBL1, TRIP6, IFITM2, CDCA8, TMEM9, PCDH17, ABHD11, INTS13, SMPD3, PLK3, AK4, ITGB4, RAC3, DENR, FLT1, NUTF2, PWWP2A, DCP2, PSMC2, OPN3, PRMT2IP, MSRB1, EIF5A2, PARD6B, CD36, RPP25, LGMN, SULT1A1, ERN1, ZNF770, NICOL1, APOE, SDSL, ARSA, TSPAN5, MYADM, KCTD9, IRF8, TRIM16, P4HA1, COX16, ATP1B1, C10orf90, C1QBP, BCL2A1, KCNMB4, SNX7, HMGA1

Column: 41467_2023_37353_MOESM10_ESM.xlsx-Sheet1-Unnamed_148
Caption: used for each cell class at each classification layer are provided in Supplementary Data **7**  Supplementary Dataset 7
Genes (78): IRF8, LTBP2, CLEC10A, DCTPP1, TRAF3, BCL7C, USB1, CDK11A, KLHDC3, SAR1B, MRPS16, SMARCD1, ANKRD13A, WDR41, IFI27, KCTD12, HPGD, CENPN, TES, ANKRD13D, BID, TXNDC17, SLCO1A2, CDKN2C, FMNL3, SLC7A5, MID1, VPS72, EPS8L2, SLCO3A1, CCDC91, ZNF281, SLC4A7, HSPA12A, DLGAP5, RHOC, SEH1L, ZBTB38, NT5DC2, C10orf90, AK4, DMXL2, GNG11, GCLM, SLCO4A1, FDFT1, EHD2, PCDH1, CLPTM1, GPR183, CGRRF1, SLIRP, SH3BP1, NFIB, MPC1, LRPPRC, STUB1, RBPMS, LRIF1, IQGAP1, F12, TSC22D1, PYCARD, LTBP3, MED31, U2AF1, APOC1, PHB1, PTAFR, MILR1, IRS2, SHROOM3, NELFE, MT1G, IFNAR2, FEM1B, COMMD5, DSP

Column: 41467_2023_37353_MOESM10_ESM.xlsx-Sheet1-Unnamed_149
Caption: used for each cell class at each classification layer are provided in Supplementary Data **7**  Supplementary Dataset 7
Genes (76): PJA2, DTWD1, CCNK, DIP2B, CCN1, ARF5, GLRX5, PMP22, STEAP1, FOS, STARD3NL, DOCK9, SEC24C, SS18, CREB3, CCDC9B, SLC7A5, PLSCR4, ESRRA, TES, NUBP1, BCL7C, LRRC59, MEFV, CSE1L, TMEM51, TGFB2, GJB3, SH3BP1, ANKRD39, VRK1, MLEC, UBE2L6, WDR54, CENATAC, E2F4, SERPINA1, SERPINE1, HIGD1A, RNF187, CYFIP2, CHORDC1, AMD1, CAMSAP2, LGALS2, COL4A2, GCSH, ITGAX, ALCAM, SLCO1A2, MAP2K6, CSRP1, PTPN1, GINM1, PCDH17, CBFA2T3, MATR3, ARPC1B, CGRRF1, STMN3, NQO1, SPECC1, ARGLU1, AGTRAP, STUB1, RBM10, TNFRSF12A, FOSB, DYNLL2, CITED4, RAB27A, CDKN2C, RTL8C, SMKR1, CPPED1, POLR2F

Column: 41467_2023_37353_MOESM10_ESM.xlsx-Sheet1-Unnamed_150
Caption: used for each cell class at each classification layer are provided in Supplementary Data **7**  Supplementary Dataset 7
Genes (74): PDE4DIP, FBLN5, NME1, SMC6, PRNP, LGALS9, PSAT1, GINS2, DOCK9, TMEM98, KIF20B, ECI1, TBC1D2, TIMM13, RFC2, USP33, CENPN, ICMT, PARVG, VKORC1, ATP2A3, SSBP3, C5AR1, SERPINF1, BNIP3L, TMTC2, POLDIP2, FADS1, NNMT, CPPED1, ECHDC1, SMIM5, NABP1, VPS13C, GCSH, LIX1L, UBAC1, DEF8, NQO1, SLC43A2, COXFA4L3, PVR, LSR, BCAM, TMEM147, VPS25, EIF2AK4, NT5E, CBFA2T3, SGCB, MAP1B, CAMK2G, HNRNPC, TUBA1A, SQOR, ARRDC1, HOOK2, KLHL7, ADISSP, CAV2, SMARCC1, COL4A1, IGSF6, HAGHL, DNAJB4, NAPG, RPP25, COL1A1, JAG1, DCAF7, RRAS2, CLSPN, DNAAF2, COMMD8

Column: 41467_2023_37353_MOESM10_ESM.xlsx-Sheet1-Unnamed_151
Caption: used for each cell class at each classification layer are provided in Supplementary Data **7**  Supplementary Dataset 7
Genes (70): ATP2A3, GCSH, PRKCB, GRN, EMC6, DHFR, PNN, TK1, ECI2, SEPTIN5, CEP89, DIP2B, USP14, AP1M2, P4HA2, SERPINF1, BPGM, FUBP1, PSEN1, ANTKMT, SMAGP, SOX4, UBE2F, NPC1, THBD, EHD1, CAV1, COPRS, ANKS1B, USP3, RRP15, BOLA3, CENPN, HYOU1, DMD, TYMP, PABPN1, TPM1, SERPINE2, MBNL2, COXFA4L3, FAM91A1, RNF26, SCNN1A, HEXA, CHD7, CDCA4, FCGRT, FAM174C, TMEM255B, RNASET2, COX11, ARRB2, HNMT, RRAS2, EFNB2, SLC7A5, PRPSAP2, INHBB, CEP170, SMAD3, PSD3, CFAP119, METTL9, IFI27, LSM2, DYNC1LI1, ZFHX3, FAM174A, ERBIN

Column: 41467_2023_37353_MOESM10_ESM.xlsx-Sheet1-Unnamed_152
Caption: used for each cell class at each classification layer are provided in Supplementary Data **7**  Supplementary Dataset 7
Genes (70): ASGR1, CDC5L, SLC39A9, AGPAT1, HSBP1, LARP6, PFDN6, SPATC1L, SULT1A1, DGAT1, TCF4, IL4I1, RNASE1, SLC39A4, CCDC91, TXNDC17, FYN, POGZ, TNFAIP6, PEAK1, CENPA, TMEM203, PLOD3, RIF1, MACF1, MAP1LC3A, GCSH, FBN1, TMEM205, CISD3, TSPAN15, BIRC5, ZFP36L1, RASD1, IGF2BP2, PGRMC1, TMTC2, COL4A1, F12, TCF19, CAMK1, ETS2, UQCC2, KMT2A, GIMAP7, NFE2L3, KHSRP, SCO1, RHOB, SPNS3, SEH1L, ELP5, SUPT4H1, ADIRF, SASS6, RSRC1, GAL, SNX7, ORC6, FAM114A1, CDYL, ENOX1, CTSH, PCDH7, H1-4, PRAM1, PRKCB, ZNF185, PRPF19, CSK

Column: 41467_2023_37353_MOESM10_ESM.xlsx-Sheet1-Unnamed_153
Caption: used for each cell class at each classification layer are provided in Supplementary Data **7**  Supplementary Dataset 7
Genes (71): A1BG, TRAF4, CDCA7, TRIM16, POLR3C, GTSE1, SNX10, RASD1, NRG1, GNPDA1, SACK1A, SYNGR2, SIPA1L1, NMT1, LAMTOR2, COL4A2, TNIP1, TFPT, ZDHHC17, IL18, ANKS1B, LAMP5, FSTL3, TMEM203, PSMB9, SGTA, NEK8, SMARCD2, CCNC, MXD4, PCDH9, CLMB, NME4, SNRPA, STOML2, EPHA2, SRSF5, PDGFA, FGF7, DHX9, UBE2Q2, FAM171A1, TACO1, RAB34, ADCY4, HSPA14, NFIX, DEF8, NTMT1, CENPV, BCL2A1, MRPL12, GIMAP4, FPR3, RMND5B, CEP15, PRMT2IP, DNAJC15, SULT1A1, CD68, PMEPA1, EXOSC7, C1orf198, DBNDD1, G0S2, FBN1, TASOR2, CENPM, GINS2, MIEN1, PYCARD

Column: 41467_2023_37353_MOESM10_ESM.xlsx-Sheet1-Unnamed_154
Caption: used for each cell class at each classification layer are provided in Supplementary Data **7**  Supplementary Dataset 7
Genes (74): UBASH3B, CNDP2, FGF7, GLRX, SPOCK1, CLEC14A, CYSLTR1, NEK8, RAB31, NTPCR, COPRS, GAS7, ISOC1, ZDHHC20, CCNA2, TUBB2A, NINJ1, TUBA4A, CENPV, RAB3B, ARL6IP1, CISD3, EMC6, LAIR1, TLR2, SNRPD1, VPS72, POLDIP2, YPEL3, SLAIN1, MYEOV, QSOX1, TIPIN, CDC42BPA, TMEM147, ATP1B1, TMEM255B, NT5C3B, TNFRSF10D, ADO, CS, ZNG1A, CARD16, CYB561, PDZD11, DYNLL2, SLCO3A1, IFRD2, DCP2, ZNF358, ITGAX, PDE4DIP, FXYD3, LDAF1, METRN, PDCD10, UBE2Q1, ZNF281, FSTL1, TRAF4, ACSL4, SLC25A39, SUDS3, BLVRA, PPIP5K2, DCAF7, EPHX1, DDX24, NSFL1C, SCML1, IGFBP3, LOXL1, LBR, RRBP1

Column: 41467_2023_37353_MOESM10_ESM.xlsx-Sheet1-Unnamed_155
Caption: used for each cell class at each classification layer are provided in Supplementary Data **7**  Supplementary Dataset 7
Genes (73): TUBA1A, IGFBP2, SLC43A2, CHCHD7, DIDO1, SLCO3A1, BIN1, ACOT9, NEU1, TP53, HELLS, TFPT, DTYMK, ISLR, ERBB2, MBNL2, FERMT2, ACSL4, ZNF768, ABHD14A, IGSF6, GLRX5, RNASE1, ELOVL5, VEPH1, ITGAE, NOTCH2, NGLY1, PDLIM4, SMS, ABHD15, DHX33, CLSPN, SDCBP, TUBG1, CAMK2N1, GPRC5A, ERBIN, MEFV, MRPL45, CDKN2C, SNRPN, BROX, CANT1, MKKS, PRKCH, TPM1, SLC25A1, HNRNPLL, HOMER3, UGCG, SLC25A39, HEXIM1, TCL1A, OSBPL9, NHERF2, JAG1, MBOAT2, ITGAL, LILRB4, SREBF1, ASIP, LGALS9, TRAF4, APC, ENOX1, COPRS, LAGE3, MGAT2, VPS51, TXNDC17, CHMP1B, MITF

Column: 41467_2023_37353_MOESM10_ESM.xlsx-Sheet1-Unnamed_156
Caption: used for each cell class at each classification layer are provided in Supplementary Data **7**  Supplementary Dataset 7
Genes (70): TXNDC17, RRAS, MORF4L2, BCL10, NUPR1, TMEM40, CD58, HMGA2, CDK11B, TAGLN, CISD3, SEH1L, SLC25A39, UBE2T, PTGS2, ACACA, RBM22, H2AJ, MFGE8, SAMHD1, IFI27, ABHD15, PUSL1, SNAPC1, MIEN1, CHMP1A, FABP5, EHD2, MAPK13, DOCK9, PCDH9, C1orf198, SLC35B1, CUL3, ADISSP, RHOJ, IGFBP7, POLDIP2, FXN, SUDS3, CHRAC1, HOXA3, ZDHHC4, ADCY4, CPPED1, UACA, ITGA3, SKP2, IDH1, HMOX1, POLR1H, PLIN2, ADIRF, MYO1F, EVL, ID1, LLPH, TNFRSF12A, C1QL1, MTHFD2L, GRN, MCOLN1, SPTLC2, ARRB2, BET1L, BRD7, EVI2B, PDZD8, INTS13, RPA1

Column: 41467_2023_37353_MOESM10_ESM.xlsx-Sheet1-Unnamed_157
Caption: used for each cell class at each classification layer are provided in Supplementary Data **7**  Supplementary Dataset 7
Genes (74): ITM2C, UTRN, CBX1, ABHD5, CAPRIN2, PLCG2, EGFR, GRN, PSMB8, PEX10, ALDOA, TP53I13, INTS6, CUEDC1, RASSF8, POLDIP2, CLEC14A, SLC2A8, RAB34, CYB5B, BCL7C, PRKCB, DCXR, PHB1, TES, TPX2, BCAR3, NALCN, LAMTOR2, PLEKHA3, INPP1, LOXL1, C1orf35, SNF8, SLC38A1, SLAIN1, SNAP23, SLC30A7, LRRC59, MRPL52, SF3A2, CD81, ASGR1, OXLD1, COPRS, ATP6V0C, NUP153, E2F4, ATF3, ADA, SYNE2, MARK2, FGFR1, TAF6, PPP1R1B, CFL2, FAM89A, METTL4, NRAS, TYMP, ZNRF1, CMTM3, KAT6A, BOD1L1, ENY2, SLC25A33, NUSAP1, NUP155, AKR1B1, GLCCI1, PARVA, KRT19, HCK, COXFA4L3

Column: 41467_2023_37353_MOESM10_ESM.xlsx-Sheet1-Unnamed_158
Caption: used for each cell class at each classification layer are provided in Supplementary Data **7**  Supplementary Dataset 7
Genes (70): YES1, CRIM1, CHMP4B, PHB1, CD68, PSEN1, PLAUR, VKORC1, SULT1A1, COPRS, IER5, NOVA1, PXMP2, CISD3, BSPRY, MTMR9, WDR5, ZNF281, ERN1, SEC23A, PACSIN3, JUP, PALLD, KRT19, FSTL1, GLIPR1, CAPRIN1, EPHB2, NUPR1, SRD5A3, TIMM44, ASRGL1, SNF8, PHPT1, NRG1, METTL21A, KLHL5, FMNL1, IFI27, RFTN1, EIF6, C12orf75, ZNHIT6, MARCHF9, TBC1D2, SNAPC5, AP1S1, C15orf40, ISLR, RRAS, MYOF, MAFG, DYNLT3, RNF166, HSPA1A, CD300C, NHERF1, SCAMP3, THOC3, RAB34, SCML1, SULF2, FOS, CKAP5, ENDOD1, MBNL2, STOM, ABLIM1, IRF1, SYNGR1

Column: 41467_2023_37353_MOESM10_ESM.xlsx-Sheet1-Unnamed_159
Caption: used for each cell class at each classification layer are provided in Supplementary Data **7**  Supplementary Dataset 7
Genes (69): RASSF7, COL3A1, CHD1L, NUTF2, SLC50A1, MAP2K6, GNG7, MFGE8, CPSF2, TUBG1, DOCK9, ST3GAL2, ABHD5, FARP1, CRIP2, AIG1, BRI3BP, HEBP1, MYADM, ALYREF, KNL1, PHB1, ABHD8, SMIM20, RIMOC1, SULF2, ASAH1, VMP1, TIMM17B, AKR1C1, PTGR1, CILK1, AHCY, KRT19, CD2AP, MAP4K4, RNF130, SIRAL2, SLC43A3, AKAP6, CDKN2D, ANKRD11, PHLDB2, YPEL3, PXN, PDHB, BIN1, ICMT, CTSZ, SLC48A1, GLTP, ENG, VKORC1, LYST, PYCR1, COMMD8, XTBD1, MMP2, ATP6V0D1, ST14, ERN1, COL6A2, COPRS, SLC25A39, MRPL27, YIF1A, LGALS9, LTBP3, EPB41L2

Column: 41467_2023_37353_MOESM10_ESM.xlsx-Sheet1-Unnamed_160
Caption: used for each cell class at each classification layer are provided in Supplementary Data **7**  Supplementary Dataset 7
Genes (72): ATAD5, KRT81, PECAM1, KIF22, TES, GNAQ, CEP57, RMDN3, TRPM2, MAP2K6, SNF8, ABI3BP, FGFBP1, CLDN4, ZNF677, HIPK2, CRLS1, SAMD8, SLC7A5, S100A9, RAC3, HRAS, CDH11, SHMT2, PDE4A, LRRC59, AFG3L2, NDC80, SH3GL1, ZNRF1, NPDC1, ITGAL, SEZ6L2, CDK11B, CISD3, SFXN4, SLC25A39, TRIP11, TMEM160, NALCN, TP53, CBX1, SNAP47, VPS13C, A1BG, ARID3A, CBFA2T3, NECTIN2, NPAS3, FTSJ1, MRPL21, FLNC, CENPN, TJP1, EHD4, TMEM50B, SLC38A1, RAB3B, NLE1, ORC6, PHB1, ITGA3, NLRP1, TGM2, ARHGAP15, HSBP1, HCFC1R1, SMIM5, CTSZ, POLR3H, MAGOHB, EVI2B

Column: 41467_2023_37353_MOESM10_ESM.xlsx-Sheet1-Unnamed_161
Caption: used for each cell class at each classification layer are provided in Supplementary Data **7**  Supplementary Dataset 7
Genes (67): RBBP4, STARD10, EHD4, SLC16A3, PHB1, TM9SF2, ICMT, CD300E, CENATAC, CXCL16, CNDP2, MDFIC, PLK3, ZFYVE21, IL33, PTPN1, ARHGAP18, CYP27A1, MEF2A, MED8, CRISPLD2, SPRING1, NOVA1, CEP89, SEH1L, CYB561, TNC, PALS1, MCM10, RNASEK, CLOCK, NPC1, MAGED2, DNAJC5, KRT19, IFNGR2, DERA, SNF8, EMP2, SAV1, ATP6V0E2, SUSD1, CSK, MAP4K5, GNA15, BRD7, CHST11, FRMD6, SMARCC1, GSTM3, NADK, GRN, SMIM5, GCSH, HRAS, FBLIM1, PRDX4, TMEM204, PXMP2, NME1, MTIF2, LRRC59, SLPI, GNG7, ZNF32, PI4KB, CNN2

Column: 41467_2023_37353_MOESM10_ESM.xlsx-Sheet1-Unnamed_162
Caption: used for each cell class at each classification layer are provided in Supplementary Data **7**  Supplementary Dataset 7
Genes (67): CCDC43, NENF, TNS4, FMNL1, AP1S1, DEF8, RAB11A, RAB31, COMMD8, TCF4, PHB1, HSPA2, NFE2L3, NPC1, COL1A1, COX17, WFDC2, COX20, NUBP1, UTP23, SMIM13, TPRKB, SIPA1L1, EVA1B, MXD4, ACER3, NETO2, TIMP2, MBOAT7, GNA15, NME1, STK4, PHF6, AKAP6, CBR1, CLUH, CKAP5, SNX7, MRTFB, TMEM259, EGFL7, CLSPN, VPS26B, DDX52, HMGXB3, GDE1, UHMK1, AKAP13, RIOK3, SLC25A39, NUPR1, GNPNAT1, SASS6, TMA16, SERPINF1, PLOD3, ASGR1, MAGED1, RNF166, TPM4, RCAN1, INSIG1, CD68, IFI44L, TK1, CXCL16, NDRG1
